Paper: PMC9863820
Gene lists read by software from the paper's tables and supplementary files (Rummagene). Names were converted to human gene symbols, whatever the organism studied; row order is not kept.

Column: nutrients-15-00393.nxml--Primer
Caption: An overview of the primers that were used is presented in **Table 1**  Primer sequencesβ-actinGAPDHYWHAZCD3eIL8OLFM4LYSIFABPMUC2PEPT1LAT2HIF1aIL4IL17IFNϒTNFαIL10Foxp3
Genes (10): OLFM4, YWHAZ, IL4, MUC2, SLC15A1, GAPDH, IL10, IL17A, CXCL8, LAT2
